Paper: PMC12275979
Source: Rummagene, which extracts columns of genes from supplementary tables. Genes are given as human symbols even where the study used another organism, and not in the table's order.

Column: mmc2.xlsx-Sup_Table_2_All_Peaks-Unnamed_15
Genes (1051): AASS, ABCA1, ABCA2, ABCC4, ABCF3, ABCG1, ABHD12, ABHD16B, ABHD3, ABR, ABTB3, ACACB, ACAP3, ACSS1, ACSS2, ACTR3B, ACTRT2, ADAM33, ADAMTS10, ADAMTS16, ADAMTS17, ADAMTSL1, ADAMTSL2, ADCY4, ADGRD2, ADISSP, ADORA1, ADRA1D, ADRA2C, ADRM1, ADSS1, AEBP1, AFF1, AFF3, AGAP3, AGPAT3, AHNAK, AHRR, AK3, AKR1B15, ALDH3B1, ALPK1, ALPK3, ALS2CL, ANK3, ANKRD11, ANKS1B, ANO1, ANO5, ANP32B, AP1S2, AP5S1, APBA2, APBA3, APCDD1L, APEH, APMAP, APOB, AQP12B, ARFGAP1, ARFGEF2, ARFRP1, ARG1, ARHGAP19, ARHGAP40, ARHGEF12, ARHGEF33, ARHGEF37, ARID5B, ARL15, ARPP21, ARRB1, ASAP1, ASAP2, ASAP3, ASB10, ASCL2, ASMTL, ASPG, ASS1, ASXL1, ATF3, ATG7, ATL3, ATM, ATP2B2, ATP4B, ATP9A, ATXN7L1, AXIN1, B3GLCT, B3GNT7, B4GALT5, BAIAP2L1, BANF2, BBS1, BCAR1, BCKDK, BCL11A, BCL2, BCL7A, BEND2, BEND5, BFAR, BHLHE23, BIN1, BIVM-ERCC5, BLNK, BMERB1, BMF, BMP2, BMP7, BMPR1A, BPIFB2, BRD3, BRI3, BRI3BP, BRICD5, BRINP3, BTNL8, C11orf86, C12orf42, C16orf82, C16orf90, C17orf67, C19orf25, C1orf162, C20orf202, C20orf203, C2orf92, C4orf54, C5orf52, C6orf132, CACFD1, CACHD1, CACNA1D, CACNA1H, CACNA1I, CACNA2D1, CACNA2D2, CALN1, CAMK2G, CAPN8, CAPRIN1, CARD14, CARS1, CBFA2T3, CBLN2, CBLN4, CBX2, CCDC141, CCDC154, CCDC181, CCDC187, CCDC63, CCL20, CCNDBP1, CCNO, CCNY, CCSER1, CD274, CD40, CD5, CD82, CD9, CD93, CDC25A, CDC34, CDCP1, CDCP2, CDH18, CDH22, CDH4, CDHR1, CDK5RAP1, CDYL, CECR2, CELSR2, CELSR3, CEP164, CEP250, CES5A, CFAP61, CFTR, CHD2, CHID1, CHMP4B, CHORDC1, CHRM2, CHRNA3, CHST8, CHTF18, CIAO3, CIMIP1, CLASP1, CLEC16A, CLEC2L, CLPB, CLTC, CLTCL1, CLU, CLVS1, CMIP, CNIH3, CNNM4, CNPY1, CNTLN, CNTN4, CNTNAP2, COBL, COL15A1, COL16A1, COL17A1, COL26A1, COMMD5, COX18, COX4I1, CPA5, CPAMD8, CPNE1, CPNE8, CPXM1, CR1L, CRACDL, CRHR2, CRLS1, CRYGN, CSF1R, CSNK1G2, CSNK2A3, CST3, CST5, CST7, CTNNA1, CTNNA2, CTNNBIP1, CTNNBL1, CTSB, CTSZ, CTU2, CUX1, CUX2, CYP1B1, DAAM2, DACT2, DCAF12, DCAF6, DCDC2C, DDX27, DENND11, DENND2A, DENND3, DERL3, DGCR2, DHX35, DISP3, DLG4, DLGAP4, DMRT2, DMRTB1, DNAH1, DNAH17, DNAJB12, DNAJB6, DNAJC4, DNASE1, DNM2, DNMT3B, DOK5, DPEP2, DPP4, DPP6, DPP9, DRC11L, DROSHA, DSCAML1, DUSP15, DUSP3, DUSP7, DVL1, DYNC2I1, DZANK1, E2F1, EBF4, ECE1, ECHDC3, EDN2, EDN3, EEF1A1, EEF1A2, EEFSEC, EEPD1, EFCAB8, EFNA4-EFNA3, EFR3B, EIPR1, ELL, ELMO2, ELP6, ELSPBP1, EMILIN3, EN2, ENKD1, ENOPH1, EPB41L1, EPHA1, EPHB4, EPS15L1, ERFE, ESYT2, EXOSC2, EYA2, FA2H, FAM114A1, FAM131C, FAM163B, FAM193B, FAM43B, FANCE, FARP1, FASTK, FASTKD4, FBLN7, FBRSL1, FBXL13, FBXL16, FBXL7, FBXO38, FBXW11, FCGBP, FCHSD2, FCMR, FCRL1, FCSK, FER1L5, FEZ1, FGD6, FLNC, FLRT1, FMN2, FMO4, FNBP1L, FNDC3A, FOXA2, FOXP2, FOXP4, FRMD3, FRMPD1, FSCN2, FXR1, GABARAP, GALK1, GALNT2, GALNT9, GATA5, GATAD2A, GBX1, GDPD5, GFI1, GFRA2, GGTLC1, GJD4, GLIS3, GLP1R, GMNN, GNA11, GNAI2, GNAL, GNAO1, GNAS, GNAZ, GNB2, GNPTAB, GNRH2, GPIHBP1, GPR139, GPR153, GPR180, GPRIN2, GREB1, GREP1, GRIA1, GRIN2A, GRIP2, GRM6, GRM8, GRPEL1, GSDME, GSE1, GSS, GTF2IRD1, GTF3C5, GZF1, H2AP, HABP4, HBA1, HDAC10, HDAC4, HDAC7, HELZ2, HERPUD1, HINFP, HK2, HNRNPU, HOOK1, HPCAL1, HRH1, HS1BP3, HS3ST3B1, HS6ST1, HSD11B1L, HSF2BP, HSPA12A, HTRA3, HYDIN, IER5L, IFRD2, IFT22, IGF2BP1, IGF2BP2, IGFL2, IGSF9, IGSF9B, IL12RB2, IL17C, IL34, IMPG2, INS, INVS, IP6K3, IQSEC1, IRF5, IRX5, ISLR, ISOC1, ITGA9, ITPR1, JAG1, JPH2, JPH4, KAT5, KAT6B, KAZN, KCNB1, KCNF1, KCNG1, KCNG4, KCNH2, KCNH7, KCNIP1, KCNJ4, KCNJ5, KCNJ6, KCNK10, KCNN3, KCNQ1, KCNQ2, KCNQ4, KCNT1, KCTD20, KDF1, KDM4B, KHDRBS3, KIAA1755, KIF1C, KLF4, KMT2C, KMT5B, KRT75, KSR2, L3MBTL1, LAMA4, LAMA5, LAMC3, LARP1, LARS2, LBP, LCN1, LCN10, LCP2, LDB1, LEP, LHFPL3, LILRB3, LIMCH1, LIME1, LIMS2, LIPC, LITAF, LLGL1, LLGL2, LMF1, LMO1, LMO4, LMTK2, LOC102724200, LOC128031837, LOXL1, LOXL3, LRCH1, LRMDA, LRP5, LRP8, LRRC20, LRRC25, LRRC74B, LRRC8C, LRRN2, LRRN4, LTBP1, LTF, LUC7L2, LZTR1, MACROD1, MACROD2, MAF, MAFB, MAN1C1, MAP2K3, MAP2K7, MAP3K19, MAP3K6, MAPK4, MARCHF1, MARCHF4, MAST1, MATN4, MAZ, MBD2, MBOAT2, MCAM, MCCC2, MCF2L, MED15, METRN, MEX3B, MFSD6L, MGRN1, MICAL3, MLLT1, MLNR, MLYCD, MMP13, MMP15, MMP9, MPPED1, MPZL1, MRGBP, MRGPRX1, MROH6, MROH7, MROH8, MSI2, MSLN, MT1HL1, MTCL2, MTFR1L, MUC12, MUC17, MUC19, MUC20, MUC3A, MUS81, MXRA5, MYEOV, MYH7, MYH7B, MYL3, MYO5C, MYOD1, MYT1, MYT1L, NAA16, NAA20, NACC2, NAF1, NAPA, NBAS, NBEAL2, NBR1, NCALD, NCBP3, NCLN, NCMAP, NCOA3, NCOA5, NCOR2, NDEL1, NDRG4, NDUFAF5, NDUFAF6, NECAB3, NECTIN2, NEK6, NEO1, NEURL1B, NEURL3, NFATC1, NFATC2, NFIB, NHSL1, NINL, NKAIN3, NKAIN4, NKX2-5, NOAZFP, NOC4L, NODAL, NOL4, NOL4L, NOS3, NPBWR2, NPHP4, NPIPB2, NPTX2, NR1I2, NR3C2, NR5A1, NRXN2, NSFL1C, NTAN1, NTF4, NTNG2, NTSR1, NUBP1, NUP160, NUP210, NXPH4, OBP2B, OBSCN, OBSL1, OC90, OCSTAMP, ONECUT2, OPRL1, OR1K1, ORAI2, OSBPL1A, OSTF1, OTOF, OTOP3, OTUD7A, P2RX7, PABPC3, PABPC4, PACRG, PADI2, PAG1, PAH, PAK4, PALD1, PALM3, PANX1, PAPPA, PARD6B, PASK, PAX1, PAX2, PAX4, PAXX, PCDH9, PCK1, PCNA, PCNT, PCOLCE2, PCP4, PCSK4, PCSK6, PDE10A, PDRG1, PELP1, PEMT, PEX1, PGAP6, PGF, PGS1, PHACTR3, PHYHIPL, PI4K2A, PIDD1, PIK3CG, PILRA, PIP5KL1, PIWIL4, PKN3, PLAGL1, PLCB4, PLCD1, PLD5, PLEKHB2, PLXNA4, PLXNB1, PMEPA1, PNPLA6, PNPLA7, PNPLA8, POFUT1, POLR3A, POLR3F, POMGNT1, POMK, POMT1, PPCDC, PPM1F, PPP1CA, PPP1R10, PPP2R2C, PPP2R3B, PRAME, PRDM16, PRDX5, PREX1, PRKAG2, PRMT8, PRPF6, PRPF8, PRPH, PRPS2, PRPSAP1, PRR15L, PRR36, PRRC2A, PRRC2B, PRXL2B, PSMA7, PSMD11, PSTPIP1, PTDSS1, PTGIS, PTPRJ, PTPRN2, PTPRT, PTPRU, PTPRZ1, PTTG1IP, PUS1, PUS7, PXDN, PYDC1, PYGB, RAB26, RAB3IL1, RABL6, RAE1, RAI14, RALGAPA2, RALGAPB, RAP1GAP2, RAP1GDS1, RAPGEF1, RASAL2, RASEF, RASL11B, RASSF1, RASSF2, RAX, RAX2, RBCK1, RBFOX3, RBL1, RBM33, RBP3, RBSN, RETREG1, RFTN1, RGS12, RGS9BP, RHBDF2, RHEB, RHOT1, RIMBP2, RIMS2, RIN2, RIOX2, RNF112, RNF126, RNF166, RNF17, RNF31, RNPEPL1, ROBO1, RORA, RPS6KA2, RPUSD1, RRBP1, RREB1, RSPH6A, RTN4R, RUBCN, RUNX3, RXFP3, RXRA, RYR2, S100A2, S100Z, SACK1C, SAMD10, SAMD11, SAMHD1, SASH1, SAYSD1, SBF1, SCARA5, SCARB1, SCGB1A1, SCGB1C2, SEL1L2, SELENON, SEMA3F, SEMA4B, SEPTIN10, SERPINB9, SEZ6, SFTPC, SFXN3, SH2B2, SH2D3C, SH2D6, SH3GL2, SH3GLB2, SH3KBP1, SH3PXD2A, SH3YL1, SHANK2, SHARPIN, SHC4, SHH, SHOX, SIAH3, SIGLEC1, SIRPB2, SKP1, SLA2, SLC12A4, SLC13A3, SLC13A4, SLC16A3, SLC22A12, SLC23A2, SLC25A15, SLC2A8, SLC2A9, SLC30A3, SLC35B4, SLC35H1, SLC37A3, SLC39A11, SLC39A4, SLC43A1, SLC4A2, SLC4A3, SLC66A3, SLC6A11, SLC7A1, SLC7A5, SLIT1, SLURP1, SMARCD3, SMG9, SMOC2, SNAI1, SNAP47, SND1, SNPH, SNRPB, SNTB1, SNX5, SORCS2, SOX6, SOX8, SPARC, SPCS3, SPEF1, SPEG, SPEGNB, SPI1, SPIN1, SPMIP1, SPOCK1, SPR, SRC, SRPK2, SRPRB, SRXN1, SS18, SS18L1, ST3GAL3, ST3GAL4, ST8SIA1, STAP2, STAU2, STIMATE-MUSTN1, STK32B, STK33, STK4, STMN3, STN1, STOML1, STT3B, SUFU, SULF2, SUSD1, SYK, SYNDIG1, SYPL1, SYT16, SYT9, TACC2, TACC3, TAF4, TAFA5, TANGO2, TANGO6, TBATA, TBC1D1, TBC1D20, TBC1D24, TBX18, TBX4, TBXAS1, TCAIM, TCF20, TENT5C, TF, TFAP2A, TGM2, TGM6, THAP12, THAP3, THOC3, THTPA, TLDC2, TLL2, TLR9, TLX2, TM9SF4, TMC2, TMEM114, TMEM130, TMEM163, TMEM176B, TMEM178B, TMEM243, TMEM250, TMEM259, TMEM270, TMLHE, TNFRSF10B, TNFRSF6B, TNS1, TNS2, TNXB, TOGARAM2, TOMM6, TOP1, TOP1MT, TOP3B, TOR4A, TOX2, TPO, TPST2, TRAF2, TRAFD1, TRAPPC6A, TRAPPC9, TRHDE, TRIM4, TRIM47, TRIM62, TRIM67, TRPV1, TRPV5, TSC22D1, TSEN54, TSHZ2, TSKU, TSNARE1, TSPAN18, TTC19, TTC22, TTI1, TTLL5, TTPAL, TUBG2, TUFT1, TUSC2, TWIST2, TXNL4B, TYW2, TYW5, UBE3C, UCK2, UCKL1, UHRF2, ULBP1, USH1C, USP11, USP14, USP24, UST, UTS2R, VAMP7, VASH2, VAV2, VCX3A, VEGFC, VPS16, VSNL1, VSTM2L, VSX1, VWA5B1, VWF, WDR45B, WDR81, WFDC9, WHRN, WIPF1, WTIP, XKR7, XPOT, XRCC2, XYLT1, YIPF2, YKT6, YTHDF1, ZBED1, ZBTB46, ZBTB7C, ZCCHC2, ZCCHC3, ZFAND3, ZFPM1, ZFPM2, ZFYVE16, ZFYVE9, ZHX2, ZMYM1, ZNF212, ZNF26, ZNF273, ZNF354C, ZNF385C, ZNF425, ZNF467, ZNF469, ZNF512B, ZNF516, ZNF692, ZNF701, ZNF718, ZRANB3

Column: mmc2.xlsx-Sup_Table_2_All_Peaks-Unnamed_16
Genes (1054): AASS, ABCA1, ABCA2, ABCC4, ABCF3, ABCG1, ABHD12, ABHD16B, ABHD3, ABR, ABTB3, ACACB, ACAP3, ACSS1, ACSS2, ACTR3B, ACTRT2, ADAM33, ADAMTS10, ADAMTS16, ADAMTS17, ADAMTSL1, ADAMTSL2, ADCY4, ADGRD2, ADISSP, ADORA1, ADRA1D, ADRA2C, ADRM1, ADSS1, AEBP1, AFF1, AFF3, AGAP3, AGPAT3, AHNAK, AHRR, AK3, AKR1B15, ALDH3B1, ALPK1, ALPK3, ALS2CL, ANK3, ANKRD11, ANKS1B, ANO1, ANP32B, AP1S2, AP5S1, APBA2, APBA3, APCDD1L, APEH, APMAP, APOB, AQP12B, ARFGAP1, ARFGEF2, ARFRP1, ARG1, ARHGAP19, ARHGAP40, ARHGEF12, ARHGEF33, ARHGEF37, ARID5B, ARL15, ARPP21, ARRB1, ASAP1, ASAP2, ASAP3, ASB10, ASCL2, ASMTL, ASPG, ASS1, ASXL1, ATF3, ATG7, ATL3, ATM, ATP2B2, ATP4B, ATP9A, ATXN7L1, AXIN1, B3GLCT, B3GNT7, B4GALT5, BAIAP2L1, BANF2, BBS1, BCAR1, BCKDK, BCL11A, BCL2, BCL7A, BEND2, BEND5, BFAR, BHLHE23, BIN1, BIVM-ERCC5, BLNK, BMERB1, BMF, BMP2, BMP7, BMPR1A, BPIFB2, BRD3, BRI3, BRI3BP, BRICD5, BRINP3, BTNL8, C11orf86, C12orf42, C16orf82, C16orf90, C17orf67, C19orf25, C1orf162, C20orf202, C20orf203, C2orf92, C4orf54, C5orf52, C6orf132, CACFD1, CACHD1, CACNA1D, CACNA1H, CACNA1I, CACNA2D1, CACNA2D2, CALN1, CAMK2G, CAPN8, CAPRIN1, CARD14, CARS1, CBFA2T3, CBLN2, CBLN4, CBX2, CCDC141, CCDC154, CCDC181, CCDC187, CCDC63, CCL20, CCNDBP1, CCNO, CCNY, CCSER1, CD274, CD40, CD5, CD82, CD9, CD93, CDC25A, CDC34, CDCP1, CDCP2, CDH18, CDH22, CDH4, CDHR1, CDK5RAP1, CDYL, CECR2, CELSR2, CELSR3, CEP164, CEP250, CES5A, CFAP61, CFTR, CHD2, CHID1, CHMP4B, CHORDC1, CHRM2, CHRNA3, CHST8, CHTF18, CIAO3, CIMIP1, CLASP1, CLEC16A, CLEC2L, CLPB, CLTC, CLTCL1, CLU, CLVS1, CMIP, CNIH3, CNNM4, CNPY1, CNTLN, CNTN4, CNTNAP2, COBL, COL15A1, COL16A1, COL17A1, COL26A1, COMMD5, COX18, COX4I1, CPA5, CPAMD8, CPNE1, CPNE8, CPXM1, CR1L, CRACDL, CRHR2, CRLS1, CRYGN, CSF1R, CSNK1G2, CSNK2A3, CST3, CST5, CST7, CTNNA1, CTNNA2, CTNNBIP1, CTNNBL1, CTSB, CTSZ, CTU2, CUX1, CUX2, CYP1B1, DAAM2, DACT2, DCAF12, DCAF6, DCDC2C, DDX27, DENND11, DENND2A, DENND3, DERL3, DGCR2, DHX35, DISP3, DLG4, DLGAP4, DMRT2, DMRTB1, DNAH1, DNAH17, DNAJB12, DNAJB6, DNAJC4, DNASE1, DNM2, DNMT3B, DOK5, DPEP2, DPP4, DPP6, DPP9, DRC11L, DROSHA, DSCAML1, DUSP15, DUSP3, DUSP7, DVL1, DYNC2I1, DZANK1, E2F1, EBF4, ECE1, ECHDC3, EDN2, EDN3, EEF1A1, EEF1A2, EEFSEC, EEPD1, EFCAB8, EFNA4-EFNA3, EFR3B, EIPR1, ELL, ELMO2, ELP6, ELSPBP1, EMILIN3, EN2, ENKD1, ENOPH1, EPB41L1, EPHA1, EPHB4, EPS15L1, ERFE, ESYT2, EXOSC2, EYA2, FA2H, FAM114A1, FAM131C, FAM163B, FAM193B, FAM43B, FANCE, FARP1, FASTK, FASTKD4, FBLN7, FBRSL1, FBXL13, FBXL16, FBXL7, FBXO38, FBXW11, FCGBP, FCHSD2, FCMR, FCRL1, FCSK, FER1L5, FEZ1, FGD6, FLNC, FLRT1, FMN2, FMO4, FNBP1L, FNDC3A, FOXA2, FOXP2, FOXP4, FRMD3, FRMPD1, FSCN2, FXR1, GABARAP, GALK1, GALNT2, GALNT9, GATA5, GATAD2A, GBX1, GDPD5, GFI1, GFRA2, GGTLC1, GJD4, GLIS3, GLP1R, GMNN, GNA11, GNAI2, GNAL, GNAO1, GNAS, GNAZ, GNB2, GNPTAB, GNRH2, GPIHBP1, GPR139, GPR153, GPR180, GPRIN2, GREB1, GREP1, GRIA1, GRIN2A, GRIP2, GRM6, GRM8, GRPEL1, GSDME, GSE1, GSS, GTF2IRD1, GTF3C5, GZF1, H2AP, HABP4, HBA1, HDAC10, HDAC4, HDAC7, HELZ2, HERPUD1, HINFP, HK2, HNRNPU, HOOK1, HPCAL1, HRH1, HS1BP3, HS3ST3B1, HS6ST1, HSD11B1L, HSF2BP, HSPA12A, HTRA3, HYDIN, IER5L, IFRD2, IFT22, IGF2BP1, IGF2BP2, IGFL2, IGSF9, IGSF9B, IL12RB2, IL17C, IL34, IMPG2, INS, INVS, IP6K3, IQSEC1, IRF5, IRX5, ISLR, ISOC1, ITGA9, ITPR1, JAG1, JPH2, JPH4, KAT5, KAT6B, KAZN, KCNB1, KCNF1, KCNG1, KCNG4, KCNH2, KCNH7, KCNIP1, KCNJ4, KCNJ5, KCNJ6, KCNK10, KCNN3, KCNQ1, KCNQ2, KCNQ4, KCNT1, KCTD20, KDF1, KDM4B, KHDRBS3, KIAA1755, KIF1C, KLF4, KMT2C, KMT5B, KRT75, KSR2, L3MBTL1, LAMA4, LAMA5, LAMC3, LARP1, LARS2, LBP, LCN1, LCN10, LCP2, LDB1, LEP, LHFPL3, LILRB3, LIMCH1, LIME1, LIMS2, LIPC, LITAF, LLGL1, LLGL2, LMF1, LMO1, LMO4, LMTK2, LOC102724200, LOC124903442, LOC124904942, LOC124906236, LOC128031837, LOXL1, LOXL3, LRCH1, LRMDA, LRP5, LRP8, LRRC20, LRRC25, LRRC74B, LRRC8C, LRRN2, LRRN4, LTBP1, LTF, LUC7L2, LZTR1, MACROD1, MACROD2, MAF, MAFB, MAN1C1, MAP2K3, MAP2K7, MAP3K19, MAP3K6, MAPK4, MARCHF1, MARCHF4, MAST1, MATN4, MAZ, MBD2, MBOAT2, MCAM, MCCC2, MCF2L, MED15, METRN, MEX3B, MFSD6L, MGRN1, MICAL3, MLLT1, MLNR, MLYCD, MMP13, MMP15, MMP9, MPPED1, MPZL1, MRGBP, MRGPRX1, MROH6, MROH7, MROH8, MSI2, MSLN, MT1HL1, MTCL2, MTFR1L, MUC12, MUC17, MUC19, MUC20, MUC3A, MUS81, MXRA5, MYEOV, MYH7, MYH7B, MYL3, MYO5C, MYOD1, MYT1, MYT1L, NAA16, NAA20, NACC2, NAF1, NAPA, NBAS, NBEAL2, NBR1, NCALD, NCBP3, NCLN, NCMAP, NCOA3, NCOA5, NCOR2, NDEL1, NDRG4, NDUFAF5, NDUFAF6, NECAB3, NECTIN2, NEK6, NEO1, NEURL1B, NEURL3, NFATC1, NFATC2, NFIB, NHSL1, NINL, NKAIN3, NKAIN4, NKX2-5, NOAZFP, NOC4L, NODAL, NOL4, NOL4L, NOS3, NPBWR2, NPHP4, NPIPB2, NPTX2, NR1I2, NR3C2, NR5A1, NRXN2, NSFL1C, NTAN1, NTF4, NTNG2, NTSR1, NUBP1, NUP160, NUP210, NXPH4, OBP2B, OBSCN, OBSL1, OC90, OCSTAMP, ONECUT2, OPRL1, OR1K1, ORAI2, OSBPL1A, OSTF1, OTOF, OTOP3, OTUD7A, P2RX7, PABPC3, PABPC4, PACRG, PADI2, PAG1, PAH, PAK4, PALD1, PALM3, PANX1, PAPPA, PARD6B, PASK, PAX1, PAX2, PAX4, PAXX, PCDH9, PCK1, PCNA, PCNT, PCOLCE2, PCP4, PCSK4, PCSK6, PDE10A, PDRG1, PELP1, PEMT, PEX1, PGAP6, PGF, PGS1, PHACTR3, PHYHIPL, PI4K2A, PIDD1, PIK3CG, PILRA, PIP5KL1, PIWIL4, PKN3, PLAGL1, PLCB4, PLCD1, PLD5, PLEKHB2, PLXNA4, PLXNB1, PMEPA1, PNPLA6, PNPLA7, PNPLA8, POFUT1, POLR3A, POLR3F, POMGNT1, POMK, POMT1, PPCDC, PPM1F, PPP1CA, PPP1R10, PPP2R2C, PPP2R3B, PRAME, PRDM16, PRDX5, PREX1, PRKAG2, PRMT8, PRPF6, PRPF8, PRPH, PRPS2, PRPSAP1, PRR15L, PRR36, PRRC2A, PRRC2B, PRXL2B, PSMA7, PSMD11, PSTPIP1, PTDSS1, PTGIS, PTPRJ, PTPRN2, PTPRT, PTPRU, PTPRZ1, PTTG1IP, PUS1, PUS7, PXDN, PYDC1, PYGB, RAB26, RAB3IL1, RABL6, RAE1, RAI14, RALGAPA2, RALGAPB, RAP1GAP2, RAP1GDS1, RAPGEF1, RASAL2, RASEF, RASL11B, RASSF1, RASSF2, RAX, RAX2, RBCK1, RBFOX3, RBL1, RBM33, RBP3, RBSN, RETREG1, RFLNA, RFTN1, RGS12, RGS9BP, RHBDF2, RHEB, RHOT1, RIMBP2, RIMS2, RIN2, RIOX2, RNF112, RNF126, RNF166, RNF17, RNF31, RNPEPL1, ROBO1, RORA, RPS6KA2, RPUSD1, RRBP1, RREB1, RSPH6A, RTN4R, RUBCN, RUNX3, RXFP3, RXRA, RYR2, S100A2, S100Z, SACK1C, SAMD10, SAMD11, SAMHD1, SASH1, SAYSD1, SBF1, SCARA5, SCARB1, SCGB1A1, SCGB1C2, SEL1L2, SELENON, SEMA3F, SEMA4B, SEPTIN10, SERPINB9, SEZ6, SFTPC, SFXN3, SH2B2, SH2D3C, SH2D6, SH3GL2, SH3GLB2, SH3KBP1, SH3PXD2A, SH3YL1, SHANK2, SHARPIN, SHC4, SHH, SHOX, SIAH3, SIGLEC1, SIRPB2, SKP1, SLA2, SLC12A4, SLC13A3, SLC13A4, SLC16A3, SLC22A12, SLC23A2, SLC25A15, SLC2A8, SLC2A9, SLC30A3, SLC35B4, SLC35H1, SLC37A3, SLC39A11, SLC39A4, SLC43A1, SLC4A2, SLC4A3, SLC66A3, SLC6A11, SLC7A1, SLC7A5, SLIT1, SLURP1, SMARCD3, SMG9, SMOC2, SNAI1, SNAP47, SND1, SNPH, SNRPB, SNTB1, SNX5, SORCS2, SOX6, SOX8, SPARC, SPCS3, SPEF1, SPEG, SPEGNB, SPI1, SPIN1, SPMIP1, SPOCK1, SPR, SRC, SRPK2, SRPRB, SRXN1, SS18, SS18L1, ST3GAL3, ST3GAL4, ST8SIA1, STAP2, STAU2, STIMATE-MUSTN1, STK32B, STK33, STK4, STMN3, STN1, STOML1, STT3B, SUFU, SULF2, SUSD1, SYK, SYNDIG1, SYPL1, SYT16, SYT9, TACC2, TACC3, TAF4, TAFA5, TANGO2, TANGO6, TBATA, TBC1D1, TBC1D20, TBC1D24, TBX18, TBX4, TBXAS1, TCAIM, TCF20, TENT5C, TF, TFAP2A, TGM2, TGM6, THAP12, THAP3, THOC3, THTPA, TLDC2, TLL2, TLR9, TLX2, TM9SF4, TMC2, TMEM114, TMEM130, TMEM163, TMEM176B, TMEM178B, TMEM243, TMEM250, TMEM259, TMEM270, TMLHE, TNFRSF10B, TNFRSF6B, TNS1, TNS2, TNXB, TOGARAM2, TOMM6, TOP1, TOP1MT, TOP3B, TOR4A, TOX2, TPO, TPST2, TRAF2, TRAFD1, TRAPPC6A, TRAPPC9, TRHDE, TRIM4, TRIM47, TRIM62, TRIM67, TRPV1, TRPV5, TSC22D1, TSEN54, TSHZ2, TSKU, TSNARE1, TSPAN18, TTC19, TTC22, TTI1, TTLL5, TTPAL, TUBG2, TUFT1, TUSC2, TWIST2, TXNL4B, TYW2, TYW5, UBE3C, UCK2, UCKL1, UHRF2, ULBP1, USH1C, USP11, USP14, USP24, UST, UTS2R, VAMP7, VASH2, VAV2, VCX3A, VEGFC, VPS16, VSNL1, VSTM2L, VSX1, VWA5B1, VWF, WDR45B, WDR81, WFDC9, WHRN, WIPF1, WTIP, XKR7, XPOT, XRCC2, XYLT1, YIPF2, YKT6, YTHDF1, ZBED1, ZBTB46, ZBTB7C, ZCCHC2, ZCCHC3, ZFAND3, ZFPM1, ZFPM2, ZFYVE16, ZFYVE9, ZHX2, ZMYM1, ZNF212, ZNF26, ZNF273, ZNF354C, ZNF385C, ZNF425, ZNF467, ZNF469, ZNF512B, ZNF516, ZNF692, ZNF701, ZNF718, ZRANB3

Column: mmc2.xlsx-Sup_Table_3_Peaks_Overlapping-Unnamed_15
Genes (447): AASS, ABCF3, ABHD16B, ABHD3, ABR, ACAP3, ACSS2, ACTR3B, ACTRT2, ADAM33, ADAMTS10, ADISSP, ADORA1, ADRM1, AFF1, AGAP3, AHNAK, AK3, ANP32B, AP1S2, AP5S1, APBA2, AQP12B, ARFGEF2, ARHGAP40, ARHGEF12, ARHGEF33, ARID5B, ARL15, ASCL2, ASS1, ATF3, ATG7, ATP2B2, ATP4B, B3GNT7, BCL7A, BIVM-ERCC5, BMF, BMP2, BMP7, BRI3BP, C17orf67, C19orf25, C20orf202, C6orf132, CACNA1D, CACNA1H, CACNA2D2, CALN1, CAMK2G, CARD14, CARS1, CBLN2, CBX2, CCDC154, CCNO, CCNY, CD40, CD5, CD82, CDC34, CDCP2, CDHR1, CDK5RAP1, CELSR2, CHID1, CHMP4B, CHORDC1, CHTF18, CLEC16A, CLU, CLVS1, CNNM4, COL15A1, COL16A1, COL26A1, COX4I1, CPA5, CRACDL, CRHR2, CRYGN, CST3, CST5, CST7, CTNNA2, CTNNBIP1, CTU2, CYP1B1, DAAM2, DENND11, DENND2A, DLGAP4, DNAJC4, DNMT3B, DPP6, DSCAML1, DUSP15, DUSP3, DUSP7, E2F1, EBF4, ECE1, ECHDC3, EDN2, EEF1A1, EEF1A2, EEFSEC, EFNA4-EFNA3, EN2, ENOPH1, EPB41L1, ESYT2, EXOSC2, EYA2, FAM131C, FARP1, FBRSL1, FBXL16, FBXL7, FBXO38, FBXW11, FCHSD2, FCMR, FOXA2, FOXP2, FRMPD1, FSCN2, GABARAP, GALNT2, GATA5, GATAD2A, GBX1, GFI1, GNA11, GNAI2, GNAS, GNB2, GPRIN2, GREP1, GSE1, GZF1, H2AP, HDAC10, HDAC4, HDAC7, HERPUD1, HK2, HOOK1, HS1BP3, HS3ST3B1, HS6ST1, HSD11B1L, HSF2BP, HYDIN, IER5L, IGF2BP1, IGF2BP2, IGSF9, IL17C, IL34, INS, IQSEC1, IRX5, ISLR, ISOC1, ITGA9, JPH2, KAZN, KCNF1, KCNG4, KCNH7, KCNJ5, KCNJ6, KCNN3, KCNQ1, KCNQ2, KDF1, KDM4B, KIAA1755, KMT5B, KSR2, L3MBTL1, LAMA5, LCN10, LDB1, LIMS2, LITAF, LMO4, LMTK2, LOC128031837, LRCH1, LRP8, LRRC20, LRRC25, LRRC74B, LRRN2, LTF, MACROD1, MAF, MAFB, MAN1C1, MAP2K7, MAP3K6, MAPK4, MARCHF4, MAST1, MATN4, MBD2, MCAM, METRN, MGRN1, MLNR, MMP9, MPPED1, MRGBP, MROH6, MROH8, MTCL2, MTFR1L, MUC3A, MYH7, MYH7B, MYO5C, MYOD1, MYT1, MYT1L, NAA16, NACC2, NAF1, NCOA3, NCOA5, NCOR2, NDEL1, NDUFAF5, NECAB3, NEK6, NEURL1B, NEURL3, NFATC1, NHSL1, NKAIN4, NOAZFP, NODAL, NOL4L, NOS3, NPIPB2, NSFL1C, NTAN1, NTNG2, NUBP1, OBP2B, OBSL1, OCSTAMP, ONECUT2, OPRL1, ORAI2, OTOF, P2RX7, PABPC4, PADI2, PAK4, PALD1, PANX1, PAPPA, PARD6B, PAX1, PCDH9, PCK1, PCNA, PCNT, PCSK6, PDE10A, PDRG1, PEX1, PGAP6, PGF, PHACTR3, PHYHIPL, PIDD1, PIP5KL1, PIWIL4, PKN3, PLXNA4, PNPLA6, PNPLA8, POFUT1, POLR3F, POMGNT1, POMT1, PPCDC, PRDM16, PREX1, PRKAG2, PRPF8, PRPH, PRPS2, PRPSAP1, PRR15L, PRR36, PRXL2B, PSMD11, PTDSS1, PTGIS, PTPRJ, PTPRU, PTPRZ1, PUS1, PUS7, PYGB, RAB26, RALGAPB, RAP1GAP2, RAP1GDS1, RASL11B, RASSF2, RAX, RAX2, RBL1, RBSN, RETREG1, RFTN1, RGS9BP, RHBDF2, RHEB, RIN2, RNF126, RNF17, RORA, RPUSD1, RRBP1, RREB1, RSPH6A, RTN4R, S100Z, SAMD10, SAMHD1, SAYSD1, SBF1, SCARA5, SEMA3F, SEMA4B, SEPTIN10, SEZ6, SFXN3, SH2B2, SH2D6, SH3YL1, SHARPIN, SHC4, SHH, SKP1, SLC12A4, SLC16A3, SLC23A2, SLC30A3, SLC35H1, SLC66A3, SLIT1, SLURP1, SMOC2, SNAP47, SNX5, SORCS2, SOX8, SPARC, SPEF1, SPEGNB, SPIN1, SPOCK1, SPR, SRC, SRXN1, SS18L1, ST3GAL4, ST8SIA1, STAP2, STK33, STMN3, STT3B, SUSD1, SYPL1, SYT16, SYT9, TACC2, TBC1D24, TBX18, TBXAS1, TENT5C, TFAP2A, TGM2, THAP12, THAP3, TLDC2, TLL2, TLX2, TMC2, TMEM163, TMEM178B, TMEM243, TMEM250, TMEM270, TNS2, TOGARAM2, TOMM6, TOX2, TRAF2, TRAFD1, TRAPPC6A, TRIM47, TRIM67, TRPV1, TRPV5, TSHZ2, TSPAN18, TTC22, TUBG2, TUFT1, TUSC2, TWIST2, TYW5, UBE3C, UCK2, UCKL1, USH1C, USP14, USP24, VPS16, VWA5B1, WDR81, WIPF1, WTIP, XPOT, XRCC2, YIPF2, YTHDF1, ZCCHC2, ZCCHC3, ZFPM1, ZFYVE16, ZMYM1, ZNF354C, ZNF425, ZNF467, ZNF512B, ZNF516, ZNF692

Column: mmc2.xlsx-Sup_Table_3_Peaks_Overlapping-Unnamed_16
Genes (449): AASS, ABCF3, ABHD16B, ABHD3, ABR, ACAP3, ACSS2, ACTR3B, ACTRT2, ADAM33, ADAMTS10, ADISSP, ADORA1, ADRM1, AFF1, AGAP3, AHNAK, AK3, ANP32B, AP1S2, AP5S1, APBA2, AQP12B, ARFGEF2, ARHGAP40, ARHGEF12, ARHGEF33, ARID5B, ARL15, ASCL2, ASS1, ATF3, ATG7, ATP2B2, ATP4B, B3GNT7, BCL7A, BIVM-ERCC5, BMF, BMP2, BMP7, BRI3BP, C17orf67, C19orf25, C20orf202, C6orf132, CACNA1D, CACNA1H, CACNA2D2, CALN1, CAMK2G, CARD14, CARS1, CBLN2, CBX2, CCDC154, CCNO, CCNY, CD40, CD5, CD82, CDC34, CDCP2, CDHR1, CDK5RAP1, CELSR2, CHID1, CHMP4B, CHORDC1, CHTF18, CLEC16A, CLU, CLVS1, CNNM4, COL15A1, COL16A1, COL26A1, COX4I1, CPA5, CRACDL, CRHR2, CRYGN, CST3, CST5, CST7, CTNNA2, CTNNBIP1, CTU2, CYP1B1, DAAM2, DENND11, DENND2A, DLGAP4, DNAJC4, DNMT3B, DPP6, DSCAML1, DUSP15, DUSP3, DUSP7, E2F1, EBF4, ECE1, ECHDC3, EDN2, EEF1A1, EEF1A2, EEFSEC, EFNA4-EFNA3, EN2, ENOPH1, EPB41L1, ESYT2, EXOSC2, EYA2, FAM131C, FARP1, FBRSL1, FBXL16, FBXL7, FBXO38, FBXW11, FCHSD2, FCMR, FOXA2, FOXP2, FRMPD1, FSCN2, GABARAP, GALNT2, GATA5, GATAD2A, GBX1, GFI1, GNA11, GNAI2, GNAS, GNB2, GPRIN2, GREP1, GSE1, GZF1, H2AP, HDAC10, HDAC4, HDAC7, HERPUD1, HK2, HOOK1, HS1BP3, HS3ST3B1, HS6ST1, HSD11B1L, HSF2BP, HYDIN, IER5L, IGF2BP1, IGF2BP2, IGSF9, IL17C, IL34, INS, IQSEC1, IRX5, ISLR, ISOC1, ITGA9, JPH2, KAZN, KCNF1, KCNG4, KCNH7, KCNJ5, KCNJ6, KCNN3, KCNQ1, KCNQ2, KDF1, KDM4B, KIAA1755, KMT5B, KSR2, L3MBTL1, LAMA5, LCN10, LDB1, LIMS2, LITAF, LMO4, LMTK2, LOC124904942, LOC124906236, LOC128031837, LRCH1, LRP8, LRRC20, LRRC25, LRRC74B, LRRN2, LTF, MACROD1, MAF, MAFB, MAN1C1, MAP2K7, MAP3K6, MAPK4, MARCHF4, MAST1, MATN4, MBD2, MCAM, METRN, MGRN1, MLNR, MMP9, MPPED1, MRGBP, MROH6, MROH8, MTCL2, MTFR1L, MUC3A, MYH7, MYH7B, MYO5C, MYOD1, MYT1, MYT1L, NAA16, NACC2, NAF1, NCOA3, NCOA5, NCOR2, NDEL1, NDUFAF5, NECAB3, NEK6, NEURL1B, NEURL3, NFATC1, NHSL1, NKAIN4, NOAZFP, NODAL, NOL4L, NOS3, NPIPB2, NSFL1C, NTAN1, NTNG2, NUBP1, OBP2B, OBSL1, OCSTAMP, ONECUT2, OPRL1, ORAI2, OTOF, P2RX7, PABPC4, PADI2, PAK4, PALD1, PANX1, PAPPA, PARD6B, PAX1, PCDH9, PCK1, PCNA, PCNT, PCSK6, PDE10A, PDRG1, PEX1, PGAP6, PGF, PHACTR3, PHYHIPL, PIDD1, PIP5KL1, PIWIL4, PKN3, PLXNA4, PNPLA6, PNPLA8, POFUT1, POLR3F, POMGNT1, POMT1, PPCDC, PRDM16, PREX1, PRKAG2, PRPF8, PRPH, PRPS2, PRPSAP1, PRR15L, PRR36, PRXL2B, PSMD11, PTDSS1, PTGIS, PTPRJ, PTPRU, PTPRZ1, PUS1, PUS7, PYGB, RAB26, RALGAPB, RAP1GAP2, RAP1GDS1, RASL11B, RASSF2, RAX, RAX2, RBL1, RBSN, RETREG1, RFTN1, RGS9BP, RHBDF2, RHEB, RIN2, RNF126, RNF17, RORA, RPUSD1, RRBP1, RREB1, RSPH6A, RTN4R, S100Z, SAMD10, SAMHD1, SAYSD1, SBF1, SCARA5, SEMA3F, SEMA4B, SEPTIN10, SEZ6, SFXN3, SH2B2, SH2D6, SH3YL1, SHARPIN, SHC4, SHH, SKP1, SLC12A4, SLC16A3, SLC23A2, SLC30A3, SLC35H1, SLC66A3, SLIT1, SLURP1, SMOC2, SNAP47, SNX5, SORCS2, SOX8, SPARC, SPEF1, SPEGNB, SPIN1, SPOCK1, SPR, SRC, SRXN1, SS18L1, ST3GAL4, ST8SIA1, STAP2, STK33, STMN3, STT3B, SUSD1, SYPL1, SYT16, SYT9, TACC2, TBC1D24, TBX18, TBXAS1, TENT5C, TFAP2A, TGM2, THAP12, THAP3, TLDC2, TLL2, TLX2, TMC2, TMEM163, TMEM178B, TMEM243, TMEM250, TMEM270, TNS2, TOGARAM2, TOMM6, TOX2, TRAF2, TRAFD1, TRAPPC6A, TRIM47, TRIM67, TRPV1, TRPV5, TSHZ2, TSPAN18, TTC22, TUBG2, TUFT1, TUSC2, TWIST2, TYW5, UBE3C, UCK2, UCKL1, USH1C, USP14, USP24, VPS16, VWA5B1, WDR81, WIPF1, WTIP, XPOT, XRCC2, YIPF2, YTHDF1, ZCCHC2, ZCCHC3, ZFPM1, ZFYVE16, ZMYM1, ZNF354C, ZNF425, ZNF467, ZNF512B, ZNF516, ZNF692

Column: mmc2.xlsx-Sup_Table_4_FIMO_Results-Supplemental_table_4
Genes (71): ASCL1, CTCF, CTCFL, E2F6, EGR1, ESR1, ESR2, KLF1, KLF10, KLF12, KLF14, KLF15, KLF16, KLF4, KLF5, KLF7, KLF9, MAZ, MYOG, NFIB, NR2F1, NR5A1, PATZ1, PLAG1, PRDM9, REST, RREB1, SP1, SP2, SP3, SP4, SP5, SP9, TCF4, TFAP2C, THAP1, THRA, THRB, ZBTB14, ZFP14, ZFP42, ZKSCAN3, ZKSCAN5, ZNF135, ZNF140, ZNF143, ZNF148, ZNF16, ZNF189, ZNF24, ZNF257, ZNF263, ZNF281, ZNF320, ZNF454, ZNF460, ZNF530, ZNF549, ZNF574, ZNF582, ZNF610, ZNF675, ZNF682, ZNF707, ZNF708, ZNF740, ZNF76, ZNF768, ZNF8, ZNF816, ZNF93
